Paper: PMC11252520
Source: Rummagene, which extracts columns of genes from supplementary tables. Genes are given as human symbols even where the study used another organism, and not in the table's order.

Column: mmc1.docx-3-PCG
Genes (34): CBLL1, CCNA2, CCND2, CDK4, CNPY2, CTTN, DIMT1, EGFR, EIF3C, GNB1, HDGF, HK2, HMGB3, HS6ST2, ITPRID2, LAMC2, LUZP1, MDM2, MET, MT1M, MYO6, PFKFB3, PPA1, PRKCA, PTP4A1, RIGI, SLC7A11, SMAD7, TF, TSLIG3A, VEGFA, WBP2, YAP1, ZEB2
